Paper: PMC5161711
Source: Rummagene, which extracts columns of genes from supplementary tables. Genes are given as human symbols even where the study used another organism, and not in the table's order.

Column: v1.xml-Table_1-DNA_repair_defect1
Genes (10): ATM, ATRIP, PCNT, MRE11, APTX, NHEJ1, LIG4, RAD51, BRCA2, TDP1
